Paper: PMC9066373
Gene lists read by software from the paper's tables and supplementary files (Rummagene). Names were converted to human gene symbols, whatever the organism studied; row order is not kept.

Column: jitc-2021-003978supp004.xlsx-10584_Predictions-Unnamed_2
Genes (12): BPTF DLG5 DNAJC22 EXT2 GCAT MRTFB PLCG2 SLC9D1 STRAP TBC1D23 UBE3C ZNF721

Column: jitc-2021-003978supp004.xlsx-10594_Predictions-Unnamed_2
Genes (11): ACSM2B AOX1 CCDC183 DDX18 EMC6 FUBP3 SHROOM1 TOM1L1 TSPOAP1 ZNF322 ZZEF1

Column: jitc-2021-003978supp004.xlsx-16015_Predictions-Unnamed_2
Genes (25): ABCA8 ABCD3 AHNAK ARFGEF1 BLTP3B BUD13 CADM1 CCR5 CD302 EPC1 EPHA4 GART GIT2 GMFB HERC1 HPX HSBP1 LDHB LMLN OSBPL9 PLOD3 PRR13 RELN SERPINE1 SULT1A1

Column: jitc-2021-003978supp004.xlsx-16019_Predictions-Unnamed_2
Genes (16): ADAMTS10 ASXL1 BICRA COMMD9 FAM193B FRYL KIF21B MGA NPRL2 SFI1 SLC39A11 SPTAN1 TUB UGT2B15 ZFAT ZNF316

Column: jitc-2021-003978supp004.xlsx-10632_Predictions-Unnamed_2
Genes (23): ACSM2B CIT CLUH COL4A1 DUSP5 ENTPD5 GSPT1 IRF6 LAMB3 MAP2K3 MAU2 MDC1 PPP6R3 RAPGEF2 SLF2 SMCHD1 SPTBN1 TASOR2 THOC5 UBR4 WBP1L ZER1 ZFHX3

Column: jitc-2021-003978supp004.xlsx-10635_Predictions-Unnamed_2
Genes (25): ADAMTS10 AOX1 ASH1L ATP5MK DAD1 DNAJC22 DYNC1H1 EI24 ELF2 GFM2 GIT1 KBTBD4 LRSAM1 MKRN2OS NOD1 PLPP5 RECQL4 RHBDD2 SLC38A10 TEX13B TJP2 UBXN4 USP22 WDR75 ZNF597

Column: jitc-2021-003978supp004.xlsx-10622_Predictions-Unnamed_2
Genes (17): BRI3BP CDC42BPB CHADL DUSP7 DYNC1H1 EXOC5 FNDC3A HNRNPA3 IKZF2 INO80D KIF13A NBEAL2 PDCD2L RASEF SF3B2 TASOR2 USPL1

Column: jitc-2021-003978supp004.xlsx-10627_Predictions-Unnamed_2
Genes (9): ABCC9 AHCTF1 AMPD2 FAH METTL25B NUP133 PCNX3 PRPF40A SLC39A6

Column: jitc-2021-003978supp004.xlsx-HLA066_Predictions-Unnamed_2
Genes (30): ABCC3 ADAR ALDH7A1 ANXA11 C1QA C7 CABLES1 CDH23 FASN HS1BP3 ITGB1 KHDRBS3 LAMB3 LRIG1 MBTPS1 MOGS NDUFS7 NHLRC3 OBSL1 POLD1 RACK1 RUNX3 SAT1 SHPK SNTA1 SWT1 TPST2 TRIM37 VIM ZNF493

Column: jitc-2021-003978supp004.xlsx-HLA069_Predictions-Unnamed_2
Genes (26): ABCD1 ACADVL AGFG2 AMFR AOC1 ARHGEF4 ARHGEF40 C1QB C8A CPSF7 HCFC1 ILK KHDRBS1 LPIN1 MACF1 MAP3K2 MPND MYO18B NEK1 PCBP1 PCM1 SRSF9 SYNM UBA5 ULK4 WDFY3

Column: jitc-2021-003978supp004.xlsx-HLA078_Predictions-Unnamed_2
Genes (24): ARHGEF2 DYNC1H1 EVA1B FN1 GBF1 GDPD5 HEXA LYN MGST3 MYBL1 PET117 PKLR RBCK1 RDH16 RHBDD1 RRP12 RTKN SLC39A1 SNX27 TKT TPP1 UBR3 WDR11 ZFC3H1

Column: jitc-2021-003978supp004.xlsx-HLA063_Predictions-Unnamed_2
Genes (57): ALB ANXA10 ARID4A ASH1L ATP1A1 ATP8B1 BAZ2A C1QB C8B CAPN1 CD163 CEP192 CEP295 CEP78 CLASRP CLSTN3 CPSF1 DEPDC5 DEXI FAXDC2 HNRNPL IGF1 INVS KDM5B KIF1B KPNA2 MLH3 NACC2 NAGA PARP8 PAXIP1 PDS5A PIK3R1 PLEC PLEKHM3 PNPLA3 PPP1R3C PTPN4 S1PR1 SCAND3 SELENOO SLC10A5 STT3B TANGO6 TGFB2 THOC6 THOC7 TUBA4A TXNDC11 URGCP USP19 VPS33B WDR53 WNK3 ZBTB7B ZNF420 ZNF546

Column: jitc-2021-003978supp002.xlsx-10584_Predictions-Unnamed_2
Genes (7): DLG5 DNAJC22 EXT2 GCAT SLC9D1 TBC1D23 UBE3C

Column: jitc-2021-003978supp002.xlsx-10594_Predictions-Unnamed_2
Genes (9): ACSM2B CCDC183 DDX18 EMC6 FUBP3 RAD18 SMAD2 TCFL5 ZZEF1

Column: jitc-2021-003978supp002.xlsx-10615_Predictions-Unnamed_2
Genes (10): ADO ARFGEF1 CCR5 CD302 CTU1 LDHB PRR13 SERPINE1 TRIO ZSWIM4

Column: jitc-2021-003978supp002.xlsx-10619_Predictions-Unnamed_2
Genes (14): ASXL1 BRAT1 COMMD9 FRYL KIF21B MGA NPRL2 SFI1 SLC39A11 SPTAN1 UGT2B15 ZFAT ZNF316 ZNF564

Column: jitc-2021-003978supp002.xlsx-10632_Predictions-Unnamed_2
Genes (16): CIT CLUH CS DUSP5 ENTPD5 GSPT1 LAMB3 MAP2K3 RAPGEF2 SMCHD1 SPTBN1 TASOR2 UBR4 WBP1L ZER1 ZFHX3

Column: jitc-2021-003978supp002.xlsx-10635_Predictions-Unnamed_2
Genes (22): ADAMTS10 AOX1 ASH1L DAD1 DYNC1H1 EI24 ELF2 GIT1 KBTBD4 LRSAM1 MKRN2OS NCSTN NOD1 PCDHB5 RECQL4 RHBDD2 SLC38A10 TEX13B TJP2 UBXN4 USP22 ZNF597

Column: jitc-2021-003978supp002.xlsx-10622_Predictions-Unnamed_2
Genes (12): ARHGEF2 CDC42BPB CHADL DUSP7 DYNC1H1 EXOC5 FNDC3A IKZF2 NBEAL2 PDCD2L SF3B2 TASOR2

Column: jitc-2021-003978supp002.xlsx-10627_Predictions-Unnamed_2
Genes (6): ABCC9 AHCTF1 AMPD2 CLSTN1 SLC39A6 TRAF3

Column: jitc-2021-003978supp002.xlsx-10628_Predictions-Unnamed_2
Genes (5): ABCA8 F10 HSPA5 SMCHD1 SPSB3

Column: jitc-2021-003978supp002.xlsx-HLA063_Predictions-Unnamed_2
Genes (50): ALB ARID4A ASH1L ATP1A1 ATP8B1 BAZ2A C1QB CD163 CEP192 CEP78 CLASRP CPSF1 DEXI FAT1 FAXDC2 HNRNPL IGF1 KDM5B KIF1B KPNA2 LTN1 MAP4K4 MLH3 NACC2 NAGA NUFIP1 PARP8 PLEC PNPLA3 PPP1R3C PRRC2A PRSS27 S1PR1 SCAND3 SLC10A5 SNRNP27 SRRM2 STT3B TANGO6 TGFB2 THOC7 TSC22D1 TUBA4A TXNDC11 USP19 VPS33B WDR53 WNK3 ZBTB7B ZNF546

Column: jitc-2021-003978supp002.xlsx-HLA066_Predictions-Unnamed_2
Genes (26): ABCC3 ACTR1B C1QA C7 CABLES1 CDH23 FASN GTF2F2 LAMB3 LRIG1 MOGS NHLRC3 OBSL1 PKLR POLD1 RACK1 RNASEH2A RRAD RUNX3 SAT1 SHPK SWT1 TFIP11 TPST2 TRAF3 VIM

Column: jitc-2021-003978supp002.xlsx-HLA069_Predictions-Unnamed_2
Genes (23): ABCD1 ACADVL AMFR ANKRD37 AOC1 ARHGEF4 ARHGEF40 C1QB C8A CASS4 HHAT ILK LPIN1 MACF1 MAP3K2 MPND PCBP1 SRSF9 SYNM TBX2 TTC1 ULK4 WDFY3

Column: jitc-2021-003978supp002.xlsx-HLA078_Predictions-Unnamed_2
Genes (19): ARHGEF2 DYNC1H1 GBF1 GDPD5 HEXA LYN MGST3 PET117 PKLR PNPO RBCK1 RDH16 RHBDD1 RTKN SLC39A1 SNX27 SPTB TKT WDR11

Column: jitc-2021-003978supp001.xlsx-10584-Unnamed_1; jitc-2021-003978supp001.xlsx-Shared_mutations-Unnamed_1
Genes (15): ARHGAP42 BPTF DLG5 DNAJC22 EXT2 GCAT MID1 MRTFB PLCG2 SLC9D1 SMG5 STRAP TBC1D23 UBE3C ZNF721

Column: jitc-2021-003978supp001.xlsx-10594-Unnamed_1; jitc-2021-003978supp001.xlsx-Shared_mutations-Unnamed_3
Genes (17): ACSM2B AOX1 ASH1L CCDC183 DDX18 EMC6 FBXO32 FUBP3 RAD18 RLIG1 SMAD2 SPTBN1 TCFL5 TOM1L1 TSPOAP1 ZNF322 ZZEF1

Column: jitc-2021-003978supp001.xlsx-10615-Unnamed_1; jitc-2021-003978supp001.xlsx-Shared_mutations-Unnamed_5
Genes (37): ABCA8 ABCD3 ADO AHNAK ARFGEF1 BLTP3B BUD13 CADM1 CCR5 CD302 CTU1 DDX23 EPC1 EPHA4 GABRE GART GIT2 GMFB GSDMB HERC1 HPX HSPB1 LDHB LMLN MYH14 NPAT OSBPL9 PLOD3 PRR13 RELN SERPINE1 SSB SULT1A1 TRIO TSLIG3B ZSWIM4 ZSWIM9

Column: jitc-2021-003978supp001.xlsx-10619-Unnamed_1; jitc-2021-003978supp001.xlsx-Shared_mutations-Unnamed_7
Genes (21): ADAMTS10 ASXL1 BAHCC1 BICRA BRAT1 COMMD9 FAM193B FRYL GTF2F1 KIF21B MGA NPRL2 SFI1 SLC39A11 SPTAN1 TAF6 TUB UGT2B15 ZFAT ZNF316 ZNF564

Column: jitc-2021-003978supp001.xlsx-10622-Unnamed_1; jitc-2021-003978supp001.xlsx-Shared_mutations-Unnamed_9
Genes (22): ARHGEF2 BRI3BP CDC42BPB CDKN1B CHADL DGKZ DUSP7 DYNC1H1 EXOC5 FNDC3A HNRNPA3 IKZF2 INO80D KIF13A NBEAL2 PDCD2L RASEF SF3B2 SSTR1 TASOR2 TOX3 USPL1

Column: jitc-2021-003978supp001.xlsx-10627-Unnamed_1; jitc-2021-003978supp001.xlsx-Shared_mutations-Unnamed_11
Genes (13): ABCC9 AHCTF1 AMPD2 CLSTN1 FAH METTL25B NUP133 PCNX3 PRPF40A SLC39A6 TRAF3 VCL ZNF839

Column: jitc-2021-003978supp001.xlsx-10628-Unnamed_1; jitc-2021-003978supp001.xlsx-Shared_mutations-Unnamed_13
Genes (8): ABCA8 COL4A2 F10 HSPA5 SGSM2 SMCHD1 SPSB3 TBC1D2

Column: jitc-2021-003978supp001.xlsx-10632-Unnamed_1; jitc-2021-003978supp001.xlsx-Shared_mutations-Unnamed_15
Genes (30): ACSM2B ATXN7L1 CALU CIT CLUH COL4A1 CS DMTF1 DUSP5 ENTPD5 GGT1 GSPT1 IRF6 LAMB3 MAP2K3 MAU2 MDC1 MIDEAS PPP6R3 RAPGEF2 SLF2 SMCHD1 SPTBN1 THOC5 UBR4 WBP1L WDR20 ZC3H13 ZER1 ZFHX3

Column: jitc-2021-003978supp001.xlsx-10635-Unnamed_1; jitc-2021-003978supp001.xlsx-Shared_mutations-Unnamed_17
Genes (28): ADAMTS10 ASH1L ATP5MK DAD1 DNAJC22 DUSP16 DYNC1H1 EI24 ELF2 GCC1 GFM2 GIT1 KBTBD4 LRSAM1 NCSTN NOD1 PCDHB5 PLPP5 RECQL4 RHBDD2 SETD2 SLC38A10 TEX13B TJP2 UBXN4 USP22 WDR75 ZNF597

Column: jitc-2021-003978supp001.xlsx-HLA063-Unnamed_1
Genes (90): AADAT ALB ANKRD18A ANXA10 ARHGEF40 ARID4A ASH1L ATP1A1 ATP8B1 BAZ2A C1QB C8B CAPN1 CARS1 CASS4 CATSPER2 CD163 CEP192 CEP295 CEP78 CLASRP CLSTN3 CPSF1 DENND2B DEPDC5 DEXI DMPK FAT1 FAXDC2 HNRNPL IGF1 INVS KAT5 KDM5B KIF1B KMT2C KNG1 KPNA2 LRBA LTN1 MAP4K4 MARF1 MCHR1 MLH3 MXRA7 NACC2 NAGA NDC80 NSRP1 NUFIP1 PARP8 PAXIP1 PDS5A PIK3R1 PLEC PLEKHM3 PNPLA3 PPP1R3C PRAG1 PRRC2A PRSS27 PTPN4 RANBP2 S1PR1 SAXO6 SCAND3 SELENOO SLC10A5 SNRNP27 SRRM2 STT3B TANGO6 TASOR TCF7L2 TGFB2 THOC6 THOC7 TJP1 TSC22D1 TTC36 TUBA4A TXNDC11 URGCP USP19 VPS33B WDR53 WNK3 ZBTB7B ZNF420 ZNF546

Column: jitc-2021-003978supp001.xlsx-HLA066-Unnamed_1
Genes (41): ABCC3 ACTR1B ADAR ALDH7A1 ANXA11 C1QA C7 CABLES1 CDH23 CNOT12 COL18A1 FASN GCM2 GTF2F2 HS1BP3 ITGB1 KHDRBS3 KIAA0232 LAMB3 LRIG1 MBTPS1 MOGS NDUFS7 NHLRC3 OBSL1 PKLR POLD1 RACK1 RNASEH2A RRAD RUNX3 SAT1 SHPK SNTA1 SWT1 TFIP11 TPST2 TRAF3 TRIM37 VIM ZNF493

Column: jitc-2021-003978supp001.xlsx-HLA069-Unnamed_1; jitc-2021-003978supp001.xlsx-Shared_mutations-Unnamed_23
Genes (34): ABCD1 ACADVL AGFG2 ALAS1 AMFR ANKRD37 AOC1 ARHGEF40 C1QB C8A CASS4 CPSF7 DEPP1 FAN1 HCFC1 HHAT ILK KHDRBS1 LPIN1 MACF1 MAP3K2 MPND MYO18B NEK1 PCBP1 PCM1 RPUSD1 SRSF9 SYNM TBX2 TTC1 UBA5 ULK4 WDFY3

Column: jitc-2021-003978supp001.xlsx-HLA078-Unnamed_1
Genes (32): ARHGEF2 ATP13A3 DGKQ DYNC1H1 EVA1B FN1 GBF1 GDPD5 GPATCH2 HEXA IP6K2 LYN MGST3 MYBL1 PET117 PIK3C2B PKLR PNPO RBCK1 RDH16 RHBDD1 RRP12 RTKN SLC39A11 SNX27 SPTB TKT TPP1 UBR3 WDR11 ZFC3H1 ZNF174

Column: jitc-2021-003978supp001.xlsx-Shared_mutations-Unnamed_19
Genes (88): AADAT ALB ANKRD18A ANXA10 ARHGEF40 ARID4A ASH1L ATP1A1 ATP8B1 BAZ2A C1QB C8B CAPN1 CARS1 CASS4 CATSPER2 CD163 CEP192 CEP295 CEP78 CLASRP CLSTN3 CPSF1 DENND2B DEPDC5 DEXI FAT1 FAXDC2 HNRNPL IGF1 INVS KAT5 KDM5B KIF1B KMT2C KNG1 KPNA2 LRBA LTN1 MAP4K4 MARF1 MCHR1 MLH3 MXRA7 NACC2 NAGA NDC80 NSRP1 NUFIP1 PARP8 PAXIP1 PDS5A PIK3R1 PLEC PLEKHM3 PNPLA3 PPP1R3C PRAG1 PRRC2A PRSS27 PTPN4 RANBP2 S1PR1 SAXO6 SCAND3 SELENOO SLC10A5 SNRNP27 SRRM2 STT3B TANGO6 TASOR TGFB2 THOC6 THOC7 TJP1 TSC22D1 TTC36 TUBA4A TXNDC11 URGCP USP19 VPS33B WDR53 WNK3 ZBTB7B ZNF420 ZNF546

Column: jitc-2021-003978supp001.xlsx-Shared_mutations-Unnamed_21
Genes (40): ABCC3 ACTR1B ADAR ALDH7A1 ANXA11 C1QA C7 CABLES1 CDH23 CNOT12 FASN GCM2 GTF2F2 HS1BP3 ITGB1 KHDRBS3 KIAA0232 LAMB3 LRIG1 MBTPS1 MOGS NDUFS7 NHLRC3 OBSL1 PKLR POLD1 RACK1 RNASEH2A RRAD RUNX3 SAT1 SHPK SNTA1 SWT1 TFIP11 TPST2 TRAF3 TRIM37 VIM ZNF493

Column: jitc-2021-003978supp001.xlsx-Shared_mutations-Unnamed_25
Genes (31): ARHGEF2 ATP13A3 DGKQ DYNC1H1 EVA1B FN1 GBF1 GDPD5 GPATCH2 HEXA LYN MGST3 MYBL1 PET117 PIK3C2B PKLR PNPO RBCK1 RDH16 RHBDD1 RRP12 RTKN SLC39A11 SNX27 SPTB TKT TPP1 UBR3 WDR11 ZFC3H1 ZNF174
